Paper: PMC11153570
Source: Rummagene, which extracts columns of genes from supplementary tables. Genes are given as human symbols even where the study used another organism, and not in the table's order.

Column: 41467_2024_49257_MOESM1_ESM.pdf-6-Name; 41467_2024_49257_MOESM1_ESM.pdf-7-Name
Genes (7): CLIC1, MSH5, WHR1, PRB3, C6orf47, GPANK1, BAG6
